Paper: PMC9798842
Gene lists read by software from the paper's tables and supplementary files (Rummagene). Names were converted to human gene symbols, whatever the organism studied; row order is not kept.

Column: kdd-0008-0437.nxml--DGEs_in_B_cell_between_the_SLE_and_HC
Caption: The other six genes (IGH, NFAT, RAC, AKT**1**)  Differentially expressed genes in B cell between the SLE and HCBCR pathwayVAV2PLC-γ2IGHVAV1VAV3NFATRACAKT1AKT3GSK3βTLR pathwayTLR9P105IRF7TAB1IRF5TAK1IKKβMKK3/6BAFF-R pathwaySDF-1αTRAF3
Genes (11): IGH, TRAF3, VAV3, IRF5, TLR9, AKT1, IRF7, AKT3, TAB1, VAV1, VAV2
